Gene lists read by software from the paper's tables and supplementary files (Rummagene). Names were converted to human gene symbols, whatever the organism studied; row order is not kept.

Genes (21): APOE, ABCA1, NDUFS2, GABRA2, RAC1, SEMA4D, NDUFA6, NDUFA11, NDUFS4, MAPT, NDUFAF1, NDUFA10, NDUFA9, NDUFS1, GRIN2A, INSR, GABBR1, GRIN2B, ALDH5A1, APP, TREM2
Column: ALZ-22-e71142.nxml-TABLE_1-Gene_symbol

Paper: PMC12902793
